Paper: PMC11725560
Source: Rummagene, which extracts columns of genes from supplementary tables. Genes are given as human symbols even where the study used another organism, and not in the table's order.

Column: CGE-107-157.nxml-TABLE_1-Gene
Genes (18): TMPRSS3 DNA2 ASPA PMM2 ATP7B PROKR1 TSHR CTNS CPT2 TLL1 TYR ADAMTSL4 KCNQ1 FBXL4 MCCC2 EXOSC3 CYP24A1 MPO

Column: CGE-107-157.nxml-TABLE_2-Gene
Genes (25): OSBPL1A SLC38A10 C12orf57 KIAA1328 SETX HS3ST5 SVEP1 AMPD1 PDE6B ATL3 ZEB1 POLE HUNK ECSIT AHR NXPH2 ACOT12 PADI3 GCOM1 HYKK RCN3 APC2 NLRX1 CD207 CTH

Column: CGE-107-157-s001.xlsx-Sheet1-Signaling_by_Rho_GTPases_genes_identified
Genes (54): CIT CFTR DSP DDX4 KALRN VAV2 PRAG1 OBSCN ARHGAP44 CCDC88A MTR SRC DYNC1LI1 TIAM2 MYLK ITSN1 TOR1AIP1 BAIAP2 KTN1 CENPE ARHGEF2 ARL13B RACGAP1 NCKAP1 PLK1 EVL RALGAPA1 MRTFA FHOD3 MYH10 SRRM1 MAD1L1 STEAP3 NCKAP1L ARHGAP30 ARHGEF7 XPO1 FMNL1 DNMBP ELMO2 LETM1 DOCK8 CHN2 WDR11 ARHGAP17 SLITRK5 FARP2 PLEKHG5 NUP107 DST KIF2C ARHGAP32 FAM13B SPTBN1
